Paper: PMC4053258
Source: Rummagene, which extracts columns of genes from supplementary tables. Genes are given as human symbols even where the study used another organism, and not in the table's order.

Column: bcr3645.nxml--Gene
Caption: detailed in Figure 5 and Additional file 8: Table S4 and summarized in Table **1**  Summary of secondary screen of TRAIL-induced caspase-3/7 activationACTN4BCL2L1BIRC2ATP5ABCRFGFR4PDPK1PIP5K1CRIOK3SRCCNKSR1HIPK2MKNK1PLK3PRKC1IKBKB
Genes (14): ACTN4 BCL2L1 BCR BIRC2 CNKSR1 FGFR4 HIPK2 IKBKB MKNK1 PDPK1 PIP5K1C PLK3 RIOK3 SRC
